Paper: PMC5667440
Source: Rummagene, which extracts columns of genes from supplementary tables. Genes are given as human symbols even where the study used another organism, and not in the table's order.

Column: 13567_2017_476_MOESM1_ESM.docx-0-Target
Caption: buffer containing 0.5% Igepal® CA-630 (Sigma-Aldrich, Saint Louis, MO, USA), 50 mM Tris–HCl pH8, **1**  Additional file 1. Canine primers. Canine forward and reverse primers for cytokine and endogenous control amplifications by RT-qPCR
Genes (8): IL10, TBP, GAPDH, IL4, IL13, IL5, IL6, IL17A
